Paper: PMC4775402
Source: Rummagene, which extracts columns of genes from supplementary tables. Genes are given as human symbols even where the study used another organism, and not in the table's order.

Column: v1.xml-Table_1-GPCR_gene_name
Genes (24): P2RY1, CXCR5, CXCR3, ADRB1, SSTR4, MCHR2, S1PR2, HTR2B, CXCR1, HRH3, HTR2C, ADRA1D, ADRB2, SSTR3, SSTR2, GALR1, HTR2A, CXCR2, LPAR2, C3AR1, SSTR5, ADRA2B, SSTR1, P2RY12

Column: v1.xml-Table_2-GPCR
Genes (23): ADRB1, ADRA2B, MCHR2, C3AR1, HTR2B, S1PR2, CXCR5, ADRB2, SSTR2, SSTR3, P2RY1, CXCR2, HRH3, LPAR2, P2RY12, CXCR1, SSTR1, CXCR3, SSTR4, SSTR5, HTR2A, HTR2C, GALR1
